Gene lists read by software from the paper's tables and supplementary files (Rummagene). Names were converted to human gene symbols, whatever the organism studied; row order is not kept.

Genes (23): CCL11 CCL13 CCL2 CCL20 CCL3 CCL3L3 CCL5 CCL7 CCL8 CXCL1 CXCL10 CXCL11 CXCL2 CXCL3 CXCL5 CXCL6 CXCL8 CXCL9 IL11 IL15 IL15RA IL1RN IL6
Column: fimmu-08-00141.nxml--Unnamed_0
Caption: IFN-γ or TNF-α + IL-β. A summary of the results is displayed in Table **1**  Gene expression of chemokines and interleukins in double-negative cells (DNCs) and fibroblastic reticular cells (FRCs) following treatment with IFN-γ or TNF-α + IL-1βGENECCL2CCL3CCL5CCL7CCL8CCL11CCL13CCL20CXCL1CXCL2CXCL3CXCL5CXCL6CXCL8CXCL9CXCL10CXCL11CCL3L3IL-1αIL-1βIL-4I1IL-6IL-11IL-15IL-32IL-33IL-36γIL-18 binding proteinIL-1RNIL-3RAIL-7RIL15RA

Genes (21): CCL11 CCL13 CCL2 CCL20 CCL5 CCL7 CCL8 CXCL1 CXCL10 CXCL11 CXCL2 CXCL8 IL15 IL15RA IL1A IL32 IL33 IL3RA IL4I1 IL6 IL7
Column: table_1.docx-0-Gene_Symbol
Caption: every experiment; if purity was below 95% cells were resorted, as described in Figure **S1**  Click here for additional data file

Genes (26): CCL13 CCL2 CCL5 CCL7 CCL8 CXCL1 CXCL10 CXCL11 CXCL13 CXCL2 CXCL3 CXCL8 CXCL9 IL11 IL15 IL15RA IL17C IL18BP IL1B IL1RN IL24 IL32 IL33 IL6 IL7 IL7R
Column: table_1.docx-1-Gene_Symbol
Caption: every experiment; if purity was below 95% cells were resorted, as described in Figure **S1**  Click here for additional data file

Genes (29): CCL11 CCL13 CCL2 CCL20 CCL3 CCL5 CCL7 CCL8 CXCL1 CXCL10 CXCL2 CXCL3 CXCL5 CXCL6 CXCL8 IL11 IL15 IL15RA IL17C IL1A IL1B IL1RN IL24 IL32 IL33 IL36G IL4I1 IL6 IL7
Column: table_1.docx-2-Gene_Symbol
Caption: every experiment; if purity was below 95% cells were resorted, as described in Figure **S1**  Click here for additional data file

Genes (31): CCL11 CCL13 CCL2 CCL20 CCL3 CCL3L3 CCL5 CCL7 CCL8 CXCL1 CXCL10 CXCL11 CXCL2 CXCL3 CXCL5 CXCL6 CXCL8 IL11 IL15 IL15RA IL17C IL1A IL1B IL1RN IL24 IL32 IL33 IL36G IL6 IL7 IL7R
Column: table_1.docx-3-Gene_Symbol
Caption: every experiment; if purity was below 95% cells were resorted, as described in Figure **S1**  Click here for additional data file

Paper: PMC5307266
